Gene lists read by software from the paper's tables and supplementary files (Rummagene). Names were converted to human gene symbols, whatever the organism studied; row order is not kept.

Genes (6): CADM1 CTNNB1 CACNA1D KCNJ5 ATP1A1 ATP2B3
Column: 41588_2023_1403_MOESM1_ESM.pdf-15-Gene
Caption: was performed in 40 APAs from predominantly European ancestry patients with PA (Supplementary Table **1**)  Supplementary Figs. 1–11, Supplementary Tables 1–16, supporting data for Supplementary Figs. 2a–c and 8c,f (uncropped scans of blots) and Supplementary Note

Genes (20): GJA3 GJB6 GJB5 GJC2 GJC1 GJA4 GJB2 GJB3 GJD4 GJB4 GJA9 GJD2 GJC3 GJA1 GJB1 GJA8 GJB7 GJD3 GJA5 GJA10
Column: 41588_2023_1403_MOESM1_ESM.pdf-19-Unnamed_0

Genes (20): COL25A1 RFX6 MRAP RAPGEF4 DPP4 RBPJ FOS PITPNC1 SCG2 PRKCH NR4A2 PLEKHG1 CYP11B1 RGS4 NGEF MYOM1 KIRREL3 IGFN1 MC2R CYP11B2
Column: 41588_2023_1403_MOESM1_ESM.pdf-21-Gene

Genes (19): TLR3 MTMR12 SCG3 UNC13A GPR27 CADM1 PIGZ PHF21B EDEM1 GNG4 RBM20 CACNG2 KIAA0040 RUNDC3A SNX12 KCNC2 MAPK11 SLC66A3 GDAP1
Column: 41588_2023_1403_MOESM1_ESM.pdf-21-Gene_1

Genes (40): AGAP2 RBMS2 PNPO EIF4E3 PIGZ TLR3 MTMR12 SEMA4F ZDHHC23 MAPK11 CPLX2 CYP11B2 GNG4 FYCO1 ADD3 EDEM1 UNC13A ALDH3A2 ASB13 STMN3 CACNG2 KIAA0040 PHF21B SNX12 SYT14 RUNDC3A KCNC2 RBM20 PEX11A SYPL2 KCTD18 PGM5 GDAP1 SLC66A3 SCG3 STX6 GPR27 G3BP2 CADM1 TMCC2
Column: 41588_2023_1403_MOESM1_ESM.pdf-22-Gene

Genes (14): P2RY2 AQP2 LRRC73 MPP3 CCDC184 MYOM1 MEGF10 KCNA4 NPAS2 KAZN PITPNM1 VDR TSPAN12 S1PR3
Column: 41588_2023_1403_MOESM1_ESM.pdf-24-Unnamed_0

Genes (7): CADM1 AQP2 GSTA3 LGR5 CYP11B2 GJC1 GJA1
Column: 41588_2023_1403_MOESM1_ESM.pdf-32-Gene

Paper: PMC10260400
